Paper: PMC4393825
Gene lists read by software from the paper's tables and supplementary files (Rummagene). Names were converted to human gene symbols, whatever the organism studied; row order is not kept.

Column: v1.xml-Table_1-Gene_Symbol
Genes (9): CYP1A1, SLCO1B1, ABCB4, TOP3B, SLCO1B3, SLCO2B1, SLCO1A2, TBP, EEF2
